Paper: PMC6353949
Gene lists read by software from the paper's tables and supplementary files (Rummagene). Names were converted to human gene symbols, whatever the organism studied; row order is not kept.

Column: 41598_2018_37413_MOESM4_ESM.xlsx-Sheet1-Unnamed_1
Caption: connected in control tumors, while 383 were highly connected in melatonin-treated tumors (Supplementary Table **S3**)  Supplementary Table S3
Genes (578): ANKRD16, CSMD1, CEBPZOS, C2CD3, WSB1, TATDN1, CLDN12, RAB9A, NLGN1, AGFG2, ZBTB26, PRDM11, PDP1, FAM241B, SLAMF7, TRMT13, TEFM, PIP5KL1, RTKN, GCLC, KIAA1143, RBMS2, ZNF324, SIAE, TRAP1, ELOVL1, ARHGEF7, PRMT5, SUV39H2, STK3, TIGD4, XRCC5, DCTN2, CDC40, SSR1, ZNF2, ZFP36L1, BTRC, RASGRF2, CYB5R2, MID1, PPM1M, COA1, UBXN2A, NOL6, HSPE1, GTF2IRD1, ZNF585A, ZNF528, CNOT10, RACGAP1, RIOK1, WDFY2, TANK, CA5B, GPS2, ZNF14, LRR1, ARHGAP11B, KIAA0513, PGM2L1, GBGT1, PXMP4, IFT38, KBTBD7, SLC46A3, C3orf38, SLC45A4, ZNF365, ARHGAP18, ZDHHC5, CISD1, USP11, ERLIN1, YIPF2, ZNF548, CEPT1, SEMA4C, IGSF5, ZNF596, MTHFD2, SPATA24, LIAS, NGLY1, RNF145, TFAP4, TOB2, SHF, PSMC1, SELENOK, HDHD2, XPNPEP3, PHETA2, CIRBP, ANKRD28, PLA2G12A, CLDN20, PARP12, DGLUCY, CRTC1, SETD1B, ZMAT2, FBXW5, UFD1, SPTBN2, PPP1R26, CETN3, AJM1, RUNX1, BIVM, VPS4B, WDR93, ATP5PB, PRPF8, ZCCHC18, MCTS2, MGAT3, SEMA4A, RIOK2, OXCT1, DNAI3, POFUT4, TNFRSF11B, RPRD1A, FSD1L, ANKRD44, RLF, PALS1, RPS6KC1, ABRAXAS2, WDR31, ZNF229, NKRF, GCC1, LRRC8B, TRPM4, PID1, PDZD7, ARMCX3, NOP14, RFC1, FRMD5, TFR2, LASP1, BTBD6, COPG2, NTN4, SMIM14, RAB24, RSRC2, ARFGAP2, HYAL3, SATB1, CCDC106, CCDC71, PGAP1, TOM1L1, TMCO1, RSBN1L, PHF21A, KANSL2, TAX1BP1, RBM26, ATP6V1B2, THOC5, HLA-DRB1, SERPINB1, LRRC42, DAP3, MECOM, LRRC28, TBCC, SLU7, ASH2L, AOPEP, MYH4, METTL8, SNUPN, DNAJC24, CLOCK, SYTL2, CDK20, PEX39, ZBTB11, RPL26L1, MED15, EMC1, PCYT2, TMEM144, GBF1, TRMO, RGPD8, RAD9A, NUP42, EIF4G1, FH, ZNF91, ATP5MC3, METRN, C1QTNF12, ROGDI, BOLA2B, LCMT2, DUS2, HSPA4L, TIGD2, MTRR, RILPL2, MIDN, SF3B1, MRGBP, LRP4, LRRFIP1, BMI1, ACOT1, HNRNPR, FLRT3, IARS2, BAIAP2, HNRNPD, PIP4K2A, RPL7L1, TREX2, ACADVL, EIF3L, LRP11, NMRK1, SETD9, ECPAS, MCM3, S100A3, ZNHIT6, MOSPD2, RNF4, ENO1, ADPRM, HDX, AASDH, PRORP, FZD3, TMED9, LEO1, CYP3A5, DUSP14, WBP2, APOD, EXT2, RPP14, NPAS1, FBXO33, EIF4H, YIPF5, CENPU, USP49, OS9, GTF3A, CEP85, RAB7B, DEK, MMP16, ZHX1, TBC1D16, ADRM1, TMEM243, RAET1E, RHOJ, PAM, NDUFA2, PHGDH, AP5S1, VASN, TUBGCP2, CASP2, CHKA, RPRD1B, PLEKHA7, CHTOP, NDUFAF5, SERINC3, PAFAH1B1, NDUFS2, FADS2, TRNT1, SRPK2, SH3PXD2A, SLC30A7, HAX1, CFAP418, STARD9, CSRNP2, NONO, SLC36A4, LSM14A, SGPL1, ZNF273, CLCN6, CALD1, HLA-DMA, C1orf159, KLHDC2, SERINC1, L3MBTL3, PPP1R21, ARF5, SERPINE2, MYLIP, ZNF436, RAPSN, TRAF6, SPRN, LSM1, ACADM, DNTTIP2, CRNKL1, LCP2, IPO9, PCDHB14, SPAST, YDJC, ZC3H14, AACS, TMEM158, RIOK3, WRNIP1, S1PR4, ZFP1, SWT1, GPHRB, PFN2, OAT, GPSM2, SLC39A11, CFAP20DC, TMEM192, LIFR, DPYSL2, RPL26, SH2D3A, C2orf42, VMA22, ZMIZ2, FOXP1, PCYT1A, IKZF5, SLC37A1, NFKB1, TAP2, ATF7, ENDOD1, TUBA4A, KIF11, NARS1, SUPT16H, CIAO2A, PROCA1, VPS53, ELAVL1, GTF2F1, RBBP4, CCT5, KDM2A, SRSF8, HBS1L, WDPCP, TXNIP, TUBGCP5, FABP5, TMEM53, GPRASP2, VPS37B, ABHD4, TAF11, NHSL1, ZNF569, OTULINL, PRMT3, RBBP5, PRAF2, KLHL38, BCDIN3D, TFDP1, TBC1D15, USP16, ZC3H3, RFC3, ARF6, PAPSS1, RBMS3, BCL2L11, ZNF416, ZFPL1, EHMT2, SCUBE3, MT-ND5, DNAJC17, PARPBP, TROAP, TIMM21, SEMA6C, PRKCE, LRCH3, TTPAL, SLC25A18, NSUN2, HERC4, MR1, RTN4RL2, ADAR, APIP, PTPRB, KIAA1549, TRMT61B, ZC3H12C, ZSCAN29, LONRF2, ACAA1, HPCAL1, SKIL, SGCA, GABARAP, CYP2D7, UQCRHL, PI4KA, TATDN2, SCMH1, CDYL, ABT1, FARSA, PMPCB, HNRNPM, STS, REV1, KPNA5, CENPH, OCIAD1, TMEM39B, CHST11, TRPS1, UNC119B, MAD2L1BP, FREM2, TULP4, TGFBR3, REXO2, PHOSPHO2, GPN1, AMPD2, PLPP1, SYP, BBS2, OTUD3, ZYG11A, PRRG1, TMEM131, MAP2K3, UBE2A, ZNF335, SAMD9L, GPC1, DUSP16, ABHD15, WASF1, SMAD2, PECR, HLA-E, COG6, PEMT, PPA2, ANXA7, NUP214, HAUS4, ZNF426, GPAT4, RSRC1, LRRC57, CLEC18A, ACSF3, RHBDD1, TMEM176B, PIGK, ALS2, DNASE1L2, AKIP1, AKIRIN1, ZNF622, CAPRIN1, HMBS, ENPP2, TRIM52, ATL1, THUMPD3, EIF3M, SLC39A6, TMEM120B, SMARCB1, LARP1B, CCNT2, YEATS4, DCUN1D5, NSD2, VPS18, TRIM4, SLC9D1, TBX18, CCDC24, PKM, ZFHX4, TFB1M, RAD51AP1, ZNF77, SCD, S1PR2, ZNF449, NFE2L3, FAM110A, EFCAB7, PHACTR1, LACTB, PIGB, COPRS, C18orf54, PFKFB2, KATNBL1, ZNF101, IL13RA1, ZNF649, CAPN1, KATNA1, GLTP, SMG7, XYLB, SLC7A6OS, ASPHD2, STEEP1, MRE11, STK38, FOS, RELCH, CD74, HLA-DQB1, AKIRIN2, HOXB5, FN3KRP, DOK4, BKGD, MYO19, ST6GALNAC3, ZNF430, GTF3C3, RALGDS, C2orf68, PHYHIP, IL20RB, DET1, TOB1, SRCAP, CPT1A, MTCH1, ATP9B, HS1BP3, IRGQ, TCF25, JAG2, NOP58, LGALS3BP, TRIM37, CDK2AP1, RAB5IF, ARID4B, RUVBL1, GATAD2A, EXOSC1, GK5, SLC38A9, PPA1, ARSA, ZNF611, SUN3

Column: 41598_2018_37413_MOESM7_ESM.xlsx-Sheet1-Unnamed_1
Caption: was composed of 45 genes and black was composed of 62 genes (Supplementary Table **S6**)  Supplementary Table S6
Genes (123): RPP14, PGM2L1, AKIRIN2, LGI4, CCDC167, RIOK3, SAMD4A, ZBTB26, EFCAB7, C4A, USP16, ANXA7, RIOK1, MUTYH, PRMT5, ARF6, ARHGEF16, AKR1A1, ZNF326, TMEM243, TEFM, UTP25, MYG1, C1orf159, IRGQ, ACADM, SH2D3A, PPP4R1, B4GAT1, TBC1D15, ARNT, KIAA0513, FOS, SPAST, C2orf68, EBP, FST, AMPD2, ZNRD2, YEATS4, TFR2, PID1, CFAP20DC, ZNF14, PRKD2, LACTB, ZNF609, TOMM34, TBL1X, GPRASP2, NARS1, L3MBTL3, RSRC2, GPAT4, GCC1, NPIPA1, BICD2, ATP6V1B2, TRMT13, DET1, TMEM192, BKGD, KATNBL1, PFN2, CENPH, ZNF611, SMC3, PCTP, CDC40, ARHGAP18, MAP4K3, SRI, ZDHHC13, UNC13C, MAP7D1, TXNIP, INTS3, PUM1, PXMP4, CLEC18A, CEP85, FKBP5, DEK, TIMM23, MGAT3, NAPSA, ZNF2, MT1E, PAPSS1, LRR1, ARRDC1, CTSH, ERLIN1, ACSF3, TROAP, DGUOK, LRP11, ZNF430, SMG7, MYL9, TUBGCP2, SHF, XPNPEP3, MTHFD2, HBS1L, RIOK2, CCT5, PLEKHA7, NFKB1, PHACTR1, ANKRD16, GBGT1, ZNF77, ZNF335, CIAO1, CNST, MORC3, ANAPC13, SLC39A6, WDR19, C2orf42, CLDN12, SLU7
